Paper: PMC7581800
Gene lists read by software from the paper's tables and supplementary files (Rummagene). Names were converted to human gene symbols, whatever the organism studied; row order is not kept.

Column: 41419_2020_3088_MOESM5_ESM.docx-1-Gene
Caption: The full information of the GSCs employed in this study is described in Table **S1**  Supplementary tables
Genes (8): CCN2, CD68, CHI3L1, GFAP, IL13, MRC1, POU5F1, TNF
